Paper: PMC6917294
Gene lists read by software from the paper's tables and supplementary files (Rummagene). Names were converted to human gene symbols, whatever the organism studied; row order is not kept.

Column: pbio.3000563.s007.xls-Sheet0-2000-2017_QIAGEN_All_rights_reserved
Caption: The upstream regulator analysis by IPA on significantly up-regulated genes with a 2-fold increase in expression after hepatic Med23 deletion.IPA, Ingenuity Pathway Analysis; Med23, Mediator complex subunit 23.(XLS)  Click here for additional data file
Genes (766): SPARC PCDH11Y SMAD7 IFIT1 ENPP2 ADIPOR2 IKBKG RB1CC1 SGPP2 IKZF1 BMP7 IRF5 SOX2 IL7 CCDC8 GNB1 OCRL TAS1R3 HOXB13 PTPN2 SLC51A COL4A2 NFE2L2 SIRT1 CYP2E1 TGFB1 STAT6 HNF1A ACTL6A PARP2 TNF BRD8 IFI16 PRKACA TP63 TIMP3 TGFBR2 PTEN RDX POLR3G ASCL2 ABCA1 ABCC8 ADIPOR1 MYB PARP1 HDAC1 S100A9 ZBTB16 EPO PTPRE ADRA1D SLN HDAC4 GLIPR1 SUMO2 MAP4K4 PPT1 RNASE1 RBL2 FCGR2A SEC16B ZNF382 TAL1 PTX3 GDF2 SPTBN2 NUMBL CHMP4C HSD17B4 HSPH1 SIRT6 STXBP1 ASXL1 IGFBP2 ALKBH5 INS EGR1 LIPE APP RNASEH2B IRS2 TAF4 BSCL2 MYD88 RARRES2 IDO1 SOX9 SGK1 STXBP2 NCR3 GATA1 ULBP1 STAM CYP27A1 NHERF1 PTPRJ STAT1 IL9 CAVIN1 CXCL8 CDK2AP1 HTT RETNLB NR0B2 PRL TSC22D3 NCOR1 LYN CD38 FZR1 JUN IL11RA ID2 NOS2 DDX5 PTBP1 PPIF C5 TICAM2 NBEAL2 PCK1 MARK2 HDAC5 PTPRC PRKACB TICAM1 ARSB TP73 PPARA PTGES3 CSRP3 SPP1 USF1 UBAP1 TNNI3 CGAS CARD11 PRKAR2B HIF1A ZNF106 NECTIN3 GNAI3 PPP2R3A PPM1B EGFR CTNNB1 ALX4 TRAF4 LGALS1 PDE3B ERBB2 SRY SYVN1 PHF21A CREB1 COP1 NR1H2 SIN3B MAP2K1 TLR7 IL17A CEBPB LEPR ATF2 PRLR SMARCB1 SREBF1 MAP3K3 VHL TUBG1 HRAS BRD2 FOS PIK3CA ZBTB14 NAMPT CDC73 TCL1A EBF2 SQSTM1 PNPLA2 IGF1 MOG PLIN5 BCL3 EFNA3 BCL10 MAPK7 AIMP1 NHERF2 ELOVL5 INHA EIF2AK4 NFATC1 CREB3L3 IL5 BAX PRCP CD40LG A2M EGF ZBTB33 SHOX RAC1 NR4A3 TLR3 PTGER4 SMAD3 NODAL FASN IL18 TLR4 EED ZBTB20 ASXL2 POMC AKT1 SOX4 SMARCD3 TRIB3 HSF1 IL13 PRKAA2 CDKN1B HRH3 KRT17 SND1 NOS1 SCARB1 TRAF3IP2 TCF4 RFX1 CD14 XPO1 TONSL CCR1 KCNE3 THRB TGFA FOXM1 CDCA7L RET NR4A1 IL1B FOXO3 LEF1 OGG1 IL4 IFNB1 CDC23 IFNAR1 IL10RA CUL1 TMPRSS6 ONECUT1 PPARGC1A ADRA1A EFNA5 ASAH1 TRAF3 PPP2R2D IL15 FOSL2 STK11 CIP2A SBDS E2F1 RORA TSC2 FSHR CARM1 PRKAR1A SMC3 STAT5A POLA2 JAK3 HOXC8 EHF SETD2 PTP4A3 AGT ABCA4 EZH2 H2AX ACOT8 ATF3 EFNA1 ACADL HNRNPA2B1 NR3C1 PTPA RABL6 CCL11 CCR5 RIPK2 EP300 PRKCB SLC30A9 OGT AQP1 FLI1 MITF CRTC2 FOXL2 PA2G4 HIPK2 CNOT3 TASP1 CBX4 NUP155 TCF7L2 SULT2B1 LECT2 PLCL2 TNFSF11 UCP1 CAMK2N1 PIM1 PPARD CPT1C E2F8 MUC1 ICAM1 NR1H3 FECH MAPK9 IDH2 KITLG BANP NANOG KCNJ11 TGFB1I1 CKS1B SAA1 AHR ZYG11B TWIST1 POR CNOT6L CSF2 ABCB6 RPL21 CFTR FGF2 PML SMARCA4 TFR2 IL1A GPX1 NR1D1 CD36 ERG NOTCH1 IL6 GHR C3AR1 CEBPD PLCL1 WNT1 CDKN1A VPS35 MNT LGALS3 IL17F PPARG RC3H1 PRDM16 CD244 ING4 TBL1X IGFBP6 EFNA4 MED13 NOD2 NR1I2 FADD HMGA1 CTR9 ADAM8 FOLR1 MAPK8 AIP NCOA1 AR ALOX15B IL31 LCAT PDX1 ESR1 GLI2 CHADL TFEB ATF4 RBMS1 PRNP OSTM1 IFNG CD69 SCD SATB1 HMGN5 HCK OSM HDAC2 STAT4 B2M HMOX2 VIP PRKCA NCOR2 ALDH2 RHEB S100A8 TYMS FST GAST GPAM KRAS MYBL2 ID3 MAP2K7 PRKAA1 ADORA2A FGF19 PRPF4 PFKFB3 MAP2K6 CXCL3 NKX3-1 EBI3 OTX2 THRAP3 BAK1 IL21 HLX TNR LRP6 ACOT11 ID4 CCNT1 DDX17 PRDM2 IL2 HDAC10 NCR2 EIF2AK3 CSF1 RBL1 MDM2 GNE FOXO4 CYP19A1 TRPV4 C6 CHUK TCF3 NR1I3 FFAR3 HNF1B ADAMTS12 MYC NLRP3 SYK ZYG11A STAT3 ATIC PAX7 MTPN SERTAD2 IQCB1 JUND KISS1 TP53BP2 IKBKB FZD9 MAT1A REL FGF1 SNED1 BBC3 MAPKAPK2 NGF CFH NFKB1 SOD2 HYAL1 DACH2 RDH8 RACK1 IGFBP3 NFATC2 MAPK3 EGLN1 MED1 TBK1 CHL1 MAPT F2 IFNLR1 MCOLN2 TNFRSF12A CIDEC HOXA10 E2F4 PNPT1 PIM3 NCOA2 SERPINF1 STING1 NAPB CBLB LCN2 PUF60 VEGFA PSEN1 ZFP36 VDR RUNX1 VSX2 CAMP CAMKK2 FBXO11 GNB2 PAF1 TRAF2 DDIT3 MC1R SIRPA EHHADH WT1 VIPR1 ESR2 CCL3L3 GNA15 TBP CXCL2 KDM2B ATM RXRA ZNF746 ACOT13 CXCR2 STAT5B TREM1 PTGER2 MET MTOR CST4 CASR SLC13A1 IL10 FOXO1 PSMD10 IGFBP7 DYSF MMP8 C7 PDE4B INSR ADCYAP1 NLRP12 GSK3B CYP1A1 NFYA ATP8A2 PIK3R1 ITGB1 DNMT1 PTPN1 CSHL1 TXNIP LRAT SAT1 ADGRF5 PIK3R2 CD44 CD40 VCAN CREBBP LEP DCLK1 CCN1 FCER1G MST1 NFIB ANG AGRP RGS10 PLIN2 FOXA3 BCL2L11 NUPR1 IL4R ABL1 LTBP4 CDC45 FOSL1 LRRC4 LAMA5 KLF11 USF2 TAF7L METRNL SIK3 IFIH1 GTF2I MAPK1 INSIG1 F7 PPP2CA RB1 KLRB1 KAT2A UBE2I TCF12 CDKN2A BCL6 RIGI MAP2K3 ADIPOQ CYP1A2 SUZ12 SAFB IGF2 CISD1 PDLIM2 IL2RG CDK4 RBCK1 MAPK14 CCN5 SOX5 IL6R CARD9 ESRRG IL9R MTM1 RFX2 CCL22 AHRR NR1H4 PRKAG3 MLX COPS7B JAK2 CYP1B1 HGF MRGPRX2 ANGPT2 SMOC2 RELA YWHAE CHGA KLF6 AHI1 CDK9 SMYD3 C9 FOXA1 BMP4 HSPA5 TP53 HJV POU2F1 MAX USP36 PRMT5 NGFR BRCA1 UBE3A NCR1 PRMT6 LUM APPL2 CELF1 TNFRSF1A DNASE2 SIN3A IL1R1 CCR2 IRS1 EFNA2 NFKBIA NR5A2 RAD21 SLC25A13 HMOX1 CALU NEDD9 CLOCK SUMO3 IFNGR1 TIRAP BCL2 BTK IL27 KLF15 PROKR1 PEBP1 IL17RC BMP6 FOXC2 STK40 EPOR TNFSF12 PTGS2 ALDH1A1 WNT3A USP12 CD5L RPS20 PGR COPS7A COPS3 RDH16 MBTD1 FFAR1 CEBPA IKBKE PSMA7 CORT MSR1 LIF RAP1B ECSIT SAMSN1 CCND1 TLR9 CD9 TBX18 HUNK FAS SRA1 RORC FBXW7 RIPK1 FUBP1 CLIC4 SARM1 HNF4A NSMCE3 AZGP1 CDX2 PCYT1A DEPTOR SMAD4 SKP2 CSF3 FGF21 GPD1 SV2B DUSP1 NR3C2 OSTN ARHGAP11A ACOX1 CYP3A4 SP1 RAF1 GCG EBF1 EIF4EBP1 HAS1 BSG GSTA4
